Paper: PMC13692396
Source: Rummagene, which extracts columns of genes from supplementary tables. Genes are given as human symbols even where the study used another organism, and not in the table's order.

Column: v1.xml-Table_5-Gene_Name
Genes (6): PHOSPHO1, CPT1A, SREBF1, HIF3A, ABCG1, SOCS3

Column: v1.xml-Table_6-Gene_Name
Genes (7): PHOSPHO1, ABCG1, IGF2BP1, HIF3A, CPT1A, SREBF1, SOCS3
